Paper: PMC12805610
Gene lists read by software from the paper's tables and supplementary files (Rummagene). Names were converted to human gene symbols, whatever the organism studied; row order is not kept.

Column: PATH-268-215-s002.xlsx-Table_S1-Table_S1_Mutation_tumor_mutational_burden_TMB_and_copy_number_variation_in_each_sample
Genes (206): AFDN, AKAP9, AKT2, AKT3, ALK, APAF1, APC, AR, ARID1A, ARID1B, ASXL1, ASXL2, ATM, ATR, ATRX, AXL, BAP1, BARD1, BCL11B, BCL2, BCOR, BLM, BRAF, BRCA1, BRCA2, BRCC3, BRD7, BTK, CBLB, CCND2, CCNE1, CD36, CDC27, CDK12, CDK4, CDK6, CDKN1A, CDKN1B, CDKN2A, CDKN2B, CDKN2C, CHD1, CHD3, CHD4, CHD9, CHEK1, CHEK2, CREBBP, CUL4B, DAXX, DNMT1, DNMT3A, DPF3, DPYD, DROSHA, EGFR, ELF3, ELP1, EP300, EPHA3, EPPK1, ERBB2, ERBB3, ERBB4, ERCC2, ETV6, EZH2, FANCA, FANCB, FANCC, FANCD2, FANCE, FANCF, FANCG, FANCI, FANCL, FANCM, FAT1, FAT4, FBXW7, FGF3, FLT3, FLT4, FOXA1, FOXO1, GATA3, GLI2, GRIN2A, IDH1, IGF2R, IL6ST, JAK2, KDM6A, KDR, KEAP1, KMT2A, KMT2B, KMT2C, KMT2D, KRAS, MALT1, MAP2K1, MAP2K2, MAP2K4, MAP3K1, MDM2, MEN1, MET, MGA, MLH1, MLH3, MRE11, MSH2, MSH3, MSH6, MTOR, MUTYH, MYB, MYC, MYCN, MYO3A, NAF1, NAV3, NBN, NCOR1, NF1, NF2, NIPBL, NOTCH3, NPM1, NSD1, NSD2, PALB2, PBRM1, PDGFRB, PHF6, PIK3CA, PIK3CG, PIK3R1, PKD1, PLCB4, PMS1, PMS2, POLE, PREX2, PRKCI, PTEN, PTPRD, RAD51, RAD51B, RAD51C, RASA2, RB1, RECQL4, RHOA, RICTOR, ROBO1, ROS1, RPTOR, RUNX1, SBDS, SDHB, SDHD, SETD2, SETDB1, SF3B1, SLIT2, SMAD2, SMAD3, SMAD4, SMARCA2, SMARCA4, SMARCB1, SMARCC1, SMARCC2, SMARCD1, SMARCD2, SMC1A, SMC3, SMUG1, SNX25, SRCAP, STAG2, STK11, SUZ12, TAF1, TBR1, TCF12, TCF3, TERT, TGFBR2, THAP12, THBS1, THSD7B, TP53, TP63, TP73, TRAF2, TRAF3, TSC1, TSC2, VHL, WDR74, WRN, ZDHHC19, ZNF292
